Source: Rummagene, which extracts columns of genes from supplementary tables. Genes are given as human symbols even where the study used another organism, and not in the table's order.

Genes (134): UPK1A, PPIA, CLBA1, PLEKHH2, TNS3, TAC1, ZSCAN32, ANKRD39, TROAP, TM4SF20, FKBP4, ACTL7B, TYMS, MUSTN1, SFT2D2, MCAM, PRDX2, SAA1, DMD, NEDD9, UTS2, PEX5, CST2, PPIAL4G, WDR59, PRPF38B, GABRD, DEFB4A, PIGS, TYR, PAGE4, FASTKD4, DEFB129, PTMS, PCP4L1, ATP6V1D, NPM2, DIPK1A, ZSCAN2, SLC35F6, NDUFA2, ETFRF1, UBD, AQP7, ZNF232, PPT1, CLDN7, DPY30, TTLL6, CYP2W1, NCSTN, DBN1, HLA-DRB5, GNG12, COL20A1, MAZ, LRRIQ3, FGD2, MYCBP, AUP1, DHRS9, MVK, OGT, SF3B3, GSTP1, GOLGA7, EPHB2, RTN1, S100A16, NTF4, RCVRN, NXT1, FCF1, STUB1, CLIC3, RPS17, LIMCH1, MCRS1, ALOX5AP, SPDEF, ARAP3, NUDT14, C5orf46, STMN1, MRPS17, CIART, PSMD10, DHRS13, ZFYVE26, PON3, ENY2, CRABP1, S100A12, PRAP1, LMCD1, CLUL1, PABPC5, CALML5, SLC48A1, B2M, RCC1, TBCB, S100A1, SPHK2, ANGPT1, AKT1S1, TREM1, DEGS1, XAGE3, LYZL6, ADIRF, E2F8, ZNF273, TMEM147, CCDC93, TUBB6, ANG, TPO, CST4, CMTM3, EXD1, ZNRD2, TMBIM4, PKIG, SNCG, SLC39A14, HLA-DQA1, SMG9, EPM2A, SMTN, HS3ST1, CST1, SBDS, MLLT10
Column: Table_2.xlsx-ROP18II_interacting_proteins-Associated_Gene_Name
Caption: (0.83%) interacting proteins were identified, compared to control cells (Figure 1D). Tables S1 and **S2**  List of ROP18II-interacting proteins identified by HT-BiFC assay  Click here for additional data file

Genes (483): FAM89A, TMEM98, RAP1A, HP1BP3, MTHFD2L, TPO, TPD52L1, RCAN2, GAS2, HCST, SOX6, TNNI1, PLA2G1B, LCN6, DEFB106A, CCDC134, SYPL1, RGS3, SCIMP, EEFSEC, DNAJC19, ZNF148, ATP6V1G1, RAB7A, HINT3, FXYD4, DYNC1H1, FANCD2, PRAP1, SMCO4, RPS14, CNIH3, FNDC5, NME6, CD52, RAB3IL1, WFDC5, COL6A3, BOLA2B, H3C4, MTHFS, INTS11, GNG2, TUSC2, LRRC25, CCL19, SPINK2, LIMCH1, ZG16, FAAP24, TWF1, CKLF, PHPT1, ZNF449, PELI1, PAGE2B, NUDCD3, VCF2, CATIP, MLLT10, LGALS14, TNFAIP8, PFDN1, CXCL11, SH2D3C, PPIC, TP53AIP1, RAMP3, CHCHD1, IL2, UBXN4, BOLA2, NUDCD2, METTL2B, ORM1, EHBP1, UBC, NUP50, BBS2, REG4, COXFA4L2, DKC1, ITGB3BP, FPR1, NAA10, ADAM33, CD81, ZNF808, CST8, TMEM14B, ARPP21, PSD3, HLA-DRA, XCL1, WDR83OS, VGLL2, SH2D1B, ENSA, F2RL1, DRAM1, CLPS, KIF16B, ZNF75A, RNASE6, TRNAU1AP, UTS2, ANKRA2, MDH2, NF2, ANK1, PCLAF, POLR1D, ZNF69, DEFB119, GIP, ZNF169, RGS1, FDFT1, IL24, RBBP9, IL13RA2, DNAL1, TMBIM4, PRR15L, RAD54B, MRAS, FAXC, SRPRB, OCM2, UQCR11, RAB17, GOLT1A, MRPS6, PAXX, FARP1, CXCL10, LMBRD1, NECAP1, NOP10, FCF1, NMI, ATF3, GSTZ1, CMC4, DEFA5, HMGA1, S100A13, HPRT1, MYL2, BTC, DAD1, CDO1, FABP6, PLCB2, HIGD1A, DEFB106B, ADIRF, COX17, RAB2B, CD69, DUSP18, KLHL32, APH1A, H2AC1, SCGB2A1, SAA2, CNBP, TIFA, ABRAXAS1, LGALS1, CDK6, TSLP, DNMT3L, RSL24D1, IL21, ZNG1E, LHFPL6, NDUFS4, TIMM10, CROT, ECRG4, H2AC13, IFI27, PPBP, HTN3, WDR54, CALM1, DNAH2, SMIM3, MRPS24, PRTFDC1, MUCL1, TXNL4B, SH2D1A, LY6D, HMGN4, SIVA1, IER3IP1, MYL10, FGFBP2, PTPRF, ZNF670, POLD4, TOMM7, RND2, UQCC1, WBP2NL, RBBP6, FABP5, GOLGA7, TM2D3, ZSCAN2, C11orf52, CAV3, PHC3, PRDX1, GLRX, POMP, TEX14, TMEM270, CYTH3, UBL3, PRAC1, RPL23, MOSMO, MTCP1, R3HDM1, KLK15, FAIM, METTL2A, LY9, SIRPG, CHMP6, PID1, CMTM8, PSMA2, MINDY3, UBE2E3, RPS4X, TAF12, CST2, MTFP1, ZCCHC14, H4C8, TOMM5, SDF2, GNPDA1, ZMYM6, CDH26, ZMAT2, SH3BGRL, STMN1, QPCT, TMEM107, RBIS, RPL28, DCTD, SPAG7, SELENOF, CXCL6, CENPQ, TMEM39A, RTN1, SPEG, HACL1, CACYBP, PAIP2, ZNF813, PDS5B, SELENOK, TBX3, CHIC2, UPK1A, CDADC1, NUCB1, SIRPD, CHAC2, IFTAP, CER1, HEATR1, MRPS17, ARL17B, DDX60, RTN3, EPAS1, IL20RB, TPK1, CST7, ZNF511, FSBP, TMEM218, SLC50A1, RFESD, XTBD1, PPIF, COL8A1, COMMD10, IBTK, MSMB, ORM2, RABIF, ASCC3, SRP14, GLO1, RPS6, VPS37A, SSR3, METTL6, IL9, CLK4, SLCO4A1, MXRA7, TM4SF19, RPL35, FAM3A, TOMM34, EBP, LMX1A, PCDHA5, QTMAN, ART3, ASNS, TMEM17, DYDC2, STK4, LYPD5, MRPS35, SAR1B, TMEM196, MRFAP1L1, CIAO1, SSMEM1, ROPN1L, EI24, SFXN1, ZNF468, ODAM, ZMAT5, ZNF396, NFATC2IP, FBXO25, TERF2, DMAC1, IL36G, NCAPH2, SUV39H2, SPDEF, AURKAIP1, TEN1, GOSR2, OCM, AP1S3, PWP1, LIAS, PFN4, MSRB3, ANKRD22, VIM, PANK1, ZNF585A, DEPDC1B, NME5, EIF5A2, CRIP1, TM6SF1, HMGB4, PUS7, IGF1R, FABP7, MAD2L2, CD40LG, RPL37A, SNRNP25, DCUN1D1, PFDN5, EIF1, TPM3, FAIM2, DEFB129, VBP1, H2AC6, LAMTOR1, UFC1, DEGS1, TMEM126B, TAFA5, BEX3, FA2H, ADORA3, TMUB2, NUP160, CTDSP2, GSTM3, ST6GALNAC3, MXD4, MYCN, POLE3, LIMS2, TMEM35B, AMY2A, MT-CO3, TPD52L3, LEPROTL1, CYBC1, ZNF586, HSD17B11, ABHD12B, MTPN, GDE1, TPT1, NPPB, CARD19, DAAM2, CYP20A1, TTLL3, RPL11, C5orf46, PNOC, HECTD3, IDI2, UBE2C, SKP1, LAMC1, GCSAML, PTPMT1, ITM2B, ARMC7, ZNF280D, MOBP, PAGE2, SMYD3, PPM1N, TPD52L2, GNG11, ETFRF1, NAA38, CYSTM1, GNGT2, HMGN1, APOD, ATM, RMND5A, KLRD1, RPS27L, TSLIG1, RPL14, SCGB2A2, COMT, SLC10A7, TREM1, NPY, OTUB2, DNALI1, P2RX1, CYB5A, H2AC11, COX6B1, BMERB1, ANKRD7, TMX3, PCP4, PTPRK, ICA1L, TSPAN17, EPM2A, CHCT1, AEN, PXMP2, ORMDL3, IL9R, OPA1, CXCL5, CHMP5, PHF3, AXIN2, FRMD3, GPX4, GET1, UPP1, ACD, POLR3K, GARIN2, RILPL2
Column: Table_1.xlsx-ROP18I_interacting_proteins-Associated_Gene_Name
Caption: the HTC75 cells co-expressing ROP18II-NYFP and CYFP-tagged prey were 93.2 and 98.6%, respectively (Figure **S1**)  List of ROP18I-interacting proteins identified by HT-BiFC assay  Click here for additional data file

Paper: PMC5807661
